Source: Rummagene, which extracts columns of genes from supplementary tables. Genes are given as human symbols even where the study used another organism, and not in the table's order.

Genes (5): LILRB2, LILRB4, LILRB3, LILRB5, LILRB1
Column: 12957_2022_2562_MOESM1_ESM.docx-0-Unnamed_0; 12957_2022_Article_2562.nxml--Gene
Caption: cancer with different histologic stages by using Kaplan–Meier Plotter. The results were as follows: (**1**)  Additional file 1

Paper: PMC8943947
